Paper: PMC12748882
Source: Rummagene, which extracts columns of genes from supplementary tables. Genes are given as human symbols even where the study used another organism, and not in the table's order.

Column: 41598_2025_Article_29945.nxml-Table_1-Gene
Genes (6): NR0B2 GAPDH SLC10A1 NR1H4 CYP7A1 ABCB11
